Paper: PMC13604886
Gene lists read by software from the paper's tables and supplementary files (Rummagene). Names were converted to human gene symbols, whatever the organism studied; row order is not kept.

Column: v1.xml-Table_1-Gene
Genes (6): NFKBIZ ASAH2 GAPDH TNFRSF1B AAMDC SLC29A2
